Paper: PMC7083763
Source: Rummagene, which extracts columns of genes from supplementary tables. Genes are given as human symbols even where the study used another organism, and not in the table's order.

Column: main.nxml--Genes
Caption: used were obtained from Applied Biosystems, and TaqMan® probes assay IDs are listed in **Table 1**  RT-qPCR TaqMan® probes assay IDs applied in this studyIL-1βIL-6TNFαYWHAZGAPDHCOL1A1RANKLSPARCOPGALPLNOS2PTGS2NRROSMMP9
Genes (12): COL1A1, PTGS2, NOS2, NRROS, TNFSF11, MMP9, SPARC, IL6, GAPDH, ALPL, TNFRSF11B, YWHAZ
